Paper: PMC8136717
Gene lists read by software from the paper's tables and supplementary files (Rummagene). Names were converted to human gene symbols, whatever the organism studied; row order is not kept.

Column: pone.0251423.s007.docx-0-Gene2
Caption: **S4 Table**  Summary of association results in AA-DHS for variants previously reported for association with vitamin D metabolism and bone mineral density.(DOCX)  Click here for additional data file
Genes (57): SEC23A MARK3 RSPH14 HOXC6 SP7 DHH CCDC170 LRP5 ARHGAP1 CLDN14 DCDC1 MBL2 GALNT2 JAG1 PTX4 CYLD NME8 INSIG2 LIN7C NTAN1 WNT16 MEPE CDKAL1 FOXL1 TNFRSF11A GC LEKR1 KCNMA1 ERC1 IDUA STARD3NL WLS SOST MPP7 CYP2R1 CYP24A1 WNT4 CASR AKAP11 SMG6 GPATCH1 CTNNB1 MAPT RGS14 SLC25A13 RPS6KA5 GALNT3 RSPO3 ST6GALNAC3 SUPT3H HROB CPED1 SPTBN1 AMDHD1 ZBTB40 AXIN1 TNFRSF11B
